Paper: PMC13518990
Gene lists read by software from the paper's tables and supplementary files (Rummagene). Names were converted to human gene symbols, whatever the organism studied; row order is not kept.

Column: v1.xml-Table_3-Factor; v1.xml-Table_4-Dimension
Genes (5): ATP5PF, F2, F3, F5, F7
